Paper: PMC7428992
Source: Rummagene, which extracts columns of genes from supplementary tables. Genes are given as human symbols even where the study used another organism, and not in the table's order.

Column: JAH3-9-e016195.nxml--Genes
Caption: Familial testing for 9 probands with a pathogenic or LP variant revealed that **3**  Disease‐Causing VariantsBAG3DESDSPLAMP2LMNAMYBPC3MYH7PKP2TNNI3TNNT2TPM1TTN
Genes (12): BAG3, DES, DSP, LAMP2, LMNA, MYBPC3, MYH7, PKP2, TNNI3, TNNT2, TPM1, TTN
